Paper: PMC6615864 (part 3 of 3)
Source: Rummagene, which extracts columns of genes from supplementary tables. Genes are given as human symbols even where the study used another organism, and not in the table's order.

Column: elife-46793-supp2.xlsx-Fig6Sup1D_DMSO_genes-Gene
Genes (10): NCKAP1, SMG1, CNIH1, SLC4A7, CEP162, SNRPB2, EFCAB9, KATNBL1, DBF4, OR10A4

Column: elife-46793-supp2.xlsx-Fig6Sup1D_PhenDC3_genes-Gene
Genes (279): RAE1, AIFM1, RTRAF, ALK, RPA1, ZNF93, ZRSR2, ELOB, GOT2, TUFM, TIPIN, BCLAF1, EWSR1, MRPS10, RMP64, WDR36, DHX9, ANLN, ZNF397, TBCE, PMPCB, MFAP1, DBF4, RPS13, CDK13, PUM2, NARS2, HAPSTR1, USP1, FAM174B, TIAL1, CCNC, MASTL, MRPL3, NEDD8, MRPL18, NDUFB6, ITGA9, FAM117B, RFC4, MDM2, PI4K2B, H2AZ1, IMP4, SREK1, USP15, CNBP, NCKAP1, ZFR, CFAP410, CUL3, ZC3H4, EIF2AK4, HSP90AB1, SOD2, HNRNPU, MBD6, ZNF800, FCF1, CIP2A, POLRMT, AHCYL2, DHX38, MRPL23, BAHD1, PTGES3, ZRANB2, MCRS1, MRPL47, ATP5PB, RGPD5, LUC7L3, CCNT1, MRPL11, NDUFA5, FUS, SFSWAP, SAE1, DEK, WDR82, TTK, NDUFB5, SF3B3, RMND5A, UBA2, DIDO1, YARS2, ATP5PO, MRPL35, UTS2B, BCL2L14, XRCC4, DHX36, TBPL1, ADSS2, SUGP1, TUBGCP3, SPACA7, MTPAP, ZNF804A, NCAPH, CAND1, ZNG1B, ARIH1, XRN1, RAB27B, TIMM23, PRPF39, SRRM1, TOX4, NMT1, USP39, UBAP2L, PTP4A1, HSPA4, CDK8, TFIP11, KEAP1, RNASEH1, PPP1R8, CCNE1, ZMPSTE24, SNRPB2, API5, SNRPD2, HSF1, ABCB1, UBA5, WEE1, SLC35A1, AHSA1, ACOXL, POLD2, HNRNPM, ADAR, HTATSF1, DDX42, MPHOSPH6, TIMM50, TCERG1, RNPS1, NCBP2, PALB2, METTL14, EMG1, CRLS1, TXNRD1, PSMC4, NARS1, CHMP2A, RTTN, CFDP1, PCNA, CCDC93, MTBP, SLU7, ANO4, NSD2, CASP8AP2, OGFR, RBIS, BRCA2, TM4SF19, PTBP1, KPNA4, PDZD8, HSPA14, COX11, AHCYL1, RBX1, THOC3, SUGT1, UQCRC2, RYBP, TARDBP, ZEB2, STIP1, HAUS3, POLR1A, OR5L2, SMAD4, SMC2, HDAC11, CYC1, ERG28, ELAC2, RB1CC1, GABRA6, KATNBL1, TFAM, DNAJA3, CDC7, JARID2, SLC40A1, CUL1, EEF1A1, HNRNPC, SSU72, MYC, PAICS, NUBPL, USP9X, RTEL1, PIK3C2A, FASTKD2, RNF20, UBE2Q1, EAPP, GRSF1, MRPS5, METAP1, RGPD6, YEATS4, MED24, SGK3, TOP1, POLG, MRPL2, CSNK1A1, RPL29, PNN, SSB, CHEK1, CHD4, DDX3X, CCDC6, BRCA1, NPM1, EIF3H, DYRK1A, CDK12, SOX5, SUPT20H, ATRX, RFC2, SRSF10, RPLP1, ZNF177, GAR1, ASNS, RAD17, TRA2B, UBTF, EXOSC2, MRPS9, SLC25A3, TNPO1, TMOD4, SIN3A, WTAP, USP37, DSN1, COX4I1, JUNB, NCAPG, PDPK1, OR5AK2, UTP20, SLC4A7, CAMSAP2, MRPL30, MBD2, ABCB7, PNISR, MRPS15, THAP12, SLC39A10, CCAR1, TXN, TRMT10B, DDX6, CNIH1, UBA3, DDX5, HNRNPA1, ARNT, MRPL37, TSPAN7, RACK1

Column: elife-46793-supp2.xlsx-Fig6Sup1D_PDS_genes-Gene
Genes (253): HNRNPA2B1, MAP2K1, CNBP, PTGES3, TARDBP, SMARCE1, ZNF804A, NCKAP1, CHD4, CT45A2, ABCB7, PDPK1, MPHOSPH6, UBE2H, ZMAT2, XRN1, UBA5, TIMM50, NSF, MRPL37, SETD5, SCGB2B2, TBPL1, EWSR1, TAF2, FUS, ANKRD11, EAPP, AHCYL1, NSD2, NFRKB, MRPS10, EEF1A1, SAE1, VBP1, RNPS1, MBD2, CCDC93, SLC8B1, PCNA, PDZD2, BRCA2, EXOC5, IDH3A, AARSD1, CRLS1, USP37, WTAP, XRCC5, ARHGAP28, HTATSF1, RPL29, RPS11, RHEBL1, ELF2, ATRX, MRPL47, RRN3, ASNS, DDX3X, MTA2, PIAS1, SFSWAP, TUBGCP3, RPA1, HTR6, MRPS5, MRPL18, YARS2, RAD51, CCND1, BHLHE41, RACK1, HAUS3, WDR7, LMTK1, POLQ, CHAF1B, NARS2, PTPN1, RANBP2, ZC3H18, KATNBL1, FASTKD2, CLTC, TIMELESS, CDK12, POLR1A, RGPD6, RBIS, ZNG1F, TRA2B, ANLN, SLMAP, LAMTOR5, SNRPC, IMP4, TNPO1, MRPS9, NUBPL, POLD2, TUFM, ERG28, SRSF2, TFIP11, TCERG1, DKC1, TAF4, SLU7, ZFR, ABCB1, DBF4, SREK1, RMND5A, DHX9, OR5AK2, NBN, SSU72, DEK, CCAR1, LUC7L3, TERT, CCDC6, MCM10, WEE1, DDX5, CDC7, SPACA7, PSMC4, SUGT1, RMP64, MIEF1, DIDO1, MDM2, MRPL3, TXN, WDR59, CBFB, NCAPG, ADSS2, CIP2A, TOP1, RNF20, MBD6, ITGA9, PPRC1, MTPAP, PPP1R8, RFC2, FBXO42, NPM1, FAM174B, MYCBP2, UTP20, CUL1, HSF1, NHP2, SRSF1, UBA2, DNA2, RAD17, ACO2, SPEN, METAP1, NUBP2, HNRNPM, RPL39, STIP1, ZNG1B, MTBP, SMARCA4, ADAR, CYC1, OR2S2, PRPF39, DDX6, MFAP1, PAX7, TIMM23, ATP5PO, PRKCD, TERF1, RGPD5, HCFC1, OR5L2, RYBP, FAM117B, FCF1, EIF3H, ZRSR2, DDX10, PMPCB, CDK9, HARS1, CCNT1, MYC, CDC6, THAP12, SSB, WDR36, CT45A6, OGDH, NDUFS7, HNRNPU, SLC39A10, SIN3A, CFDP1, BUB3, DHX38, SKP2, NFYC, LRRFIP1, GRSF1, DDX42, SRRM1, PPM1D, MRPL35, UTS2B, SMG1, SMARCB1, MRPS15, LSM7, SLC4A7, HOXD4, UQCRC2, ATP6V0D1, TLN1, PAICS, MRPL30, BRCA1, SLC25A3, ELP4, THOC3, CFAP410, CARS1, BAP1, AIFM1, OR6X1, CHEK1, NDUFB6, NEDD4L, PNN, USP1, CSNK1A1, GAR1, ASXL2, AHCY, PALB2, SNRPD2, OSTC, RTTN, API5, ELOB

Column: elife-46793-supp2.xlsx-Fig6Sup1E_A375_Focused_GW_PDS-Unnamed_0
Genes (127): FUS, MBD6, IDH3A, CCNT1, RMP64, MYC, RMND5A, PDZD2, BRCA1, TBPL1, RTTN, DEK, PAICS, DKC1, PPP1R8, ERG28, PALB2, BUB3, LSM7, NSD2, CSNK1A1, MFAP1, SMARCA4, POLD2, DNA2, SSB, PPRC1, NEDD4L, ADSS2, DDX42, USP1, HSF1, YARS2, RPS11, ABCB7, TLN1, SNRPD2, TIMM50, TOP1, RRN3, AHCY, WDR59, GAR1, CCDC6, PCNA, ITGA9, POLR1A, THOC3, MPHOSPH6, PTPN1, ASXL2, HARS1, POLQ, BAP1, MRPL30, CIP2A, ABCB1, FBXO42, PPM1D, LAMTOR5, CDK9, CHEK1, RNF20, SPEN, ZRSR2, PDPK1, RAD17, ATP5PO, NFYC, SCGB2B2, CT45A6, CT45A2, NHP2, RBIS, UBE2H, PSMC4, MRPS15, OGDH, SRRM1, BRCA2, HCFC1, CBFB, RHEBL1, ACO2, CRLS1, CLTC, RGPD5, HNRNPM, RACK1, ZFR, ELF2, TUFM, MRPL3, NFRKB, PTGES3, HOXD4, TRA2B, ANKRD11, MRPS10, MTA2, ELP4, CDC7, PIAS1, PRKCD, PAX7, SNRPC, SMARCE1, TAF2, MRPS9, EIF3H, DDX10, TNPO1, ZMAT2, VBP1, UBA5, CCND1, RGPD6, SIN3A, SMARCB1, NDUFS7, XRN1, NCAPG, NSF, NUBP2, CDK12, USP37, CCAR1

Column: elife-46793-supp2.xlsx-Fig6Sup1E_A375_Focused_GW_PnDC3-Unnamed_0
Genes (199): TXN, NDUFA5, POLRMT, USP9X, RNPS1, PIK3C2A, ADAR, NMT1, GRSF1, METAP1, NCBP2, DIDO1, SOD2, ATRX, GOT2, AHCYL1, MRPL3, CCNE1, FASTKD2, SLC25A3, CASP8AP2, AIFM1, PTBP1, RTEL1, MRPS10, TUFM, CFDP1, RPL29, MRPL11, METTL14, CFAP410, MED24, MRPS15, TBCE, CDK13, MASTL, DNAJA3, RNASEH1, ARNT, USP37, AHSA1, SUPT20H, HSPA4, ZNF397, CCNC, ZRANB2, NDUFB6, MRPL2, RNF20, MRPL35, SFSWAP, WDR82, SLC39A10, DYRK1A, MRPS9, RFC4, UBA2, WTAP, SOX5, GABRA6, HSPA14, TOP1, NDUFB5, OR5L2, NARS1, CHEK1, SF3B3, TBPL1, SUGP1, CCDC6, CSNK1A1, TIMM23, FAM174B, AHCYL2, MRPL47, DDX6, KEAP1, UBA3, MFAP1, CYC1, TIMM50, MRPL23, JUNB, EWSR1, SLU7, ZMPSTE24, EXOSC2, CCNT1, BRCA1, TFAM, MRPL37, DHX36, CCAR1, PMPCB, ANLN, CCDC93, ELOB, CAMSAP2, ZEB2, RB1CC1, HAPSTR1, THAP12, NEDD8, MRPL30, TNPO1, USP39, DDX42, H2AZ1, MRPL18, ABCB1, ALK, SRRM1, CUL1, PNISR, YARS2, ZNG1B, ADSS2, ELAC2, NUBPL, TOX4, MRPS5, BCL2L14, TFIP11, HNRNPU, ATP5PO, MTPAP, SAE1, CAND1, PCNA, UQCRC2, RBX1, HTATSF1, RPLP1, IMP4, TCERG1, EIF2AK4, XRCC4, EAPP, POLG, HNRNPC, CNBP, TIAL1, FAM117B, RFC2, PDZD8, UTS2B, BAHD1, ATP5PB, TSPAN7, RACK1, PRPF39, SPACA7, CUL3, PSMC4, WEE1, RYBP, UTP20, EIF3H, NCAPG, OGFR, GAR1, ARIH1, TXNRD1, XRN1, SUGT1, ASNS, FCF1, CIP2A, UBTF, CDK12, TUBGCP3, LUC7L3, CHMP2A, DSN1, UBE2Q1, TIPIN, NARS2, PDPK1, NCAPH, TMOD4, BRCA2, HSP90AB1, STIP1, DHX38, NSD2, SRSF10, RTRAF, SSU72, SSB, COX4I1, EEF1A1, MTBP, SREK1, ZNF93, ZC3H4, YEATS4, HSF1, UBAP2L, PNN

Column: elife-46793-supp2.xlsx-Fig7Sup1C_DMSO_shRNAs-gene
Genes (270): HNRNPL, WASL, MORF4L1, SLC4A7, RALGPS2, SLC29A1, INTS15, XRN2, PALB2, SKP2, CDK13, LARP1, MASTL, TXNL4A, HNRNPM, OR8G1, SLAMF7, CASP8AP2, RAD17, GABRA4, CHRNA6, LUC7L3, DDX5, TOX4, NCAPH2, CIP2A, ZRSR2, ATP6V0A2, RGPD6, HCFC1, TRA2B, TNPO1, SMARCE1, RPL29, TMEM200A, MYC, FAM120B, DLG1, MAPK1, MTBP, PTP4A1, PTGES3, ZEB2, EWSR1, THAP12, XRCC4, FBXL14, IMP4, ANKRD31, OXR1, EIF4A3, TRAPPC8, TOP1, DBF4, IGF1R, ANKRD12, RMP64, NCAPH, OR5AK2, FCRL5, NFRKB, ZNG1F, SREK1, GTF2H2, ZNG1B, HMGB1, SMG1, SMC2, ASNS, METAP1, WEE1, BMS1, TSPYL2, POLA2, USP1, PSAT1, NARS2, CA5B, ACSS3, GABRA6, TESMIN, CCDC22, YBX1, CDK9, SUGT1, SLMAP, WDR83OS, MAP2K1, PIAS1, SNRPC, LAMB1, KPNA4, DDX42, FAM170A, RECQL4, MGAT2, PRKCD, OR1D2, KIF14, VAMP8, EIF4H, MDM2, FBXW11, USP9X, SLC39A10, AURKB, CUL1, PTBP1, CLTC, ZMIZ1, XRN1, MPHOSPH6, ANLN, HAUS3, OR2S2, NAT8, EIF4A1, HNRNPA2B1, BLM, PRDM2, RPSA, NARS1, RNF2, PGRMC2, HSP90AB1, PCNA, SDCCAG8, ATP6V1C1, RNASEH1, SLC17A5, RBM43, HAVCR1, PAICS, ZMAT2, TNIK, DYRK1B, NFYC, MRPL47, NUP58, PRPF39, NPEPL1, EIF2AK4, NDFIP2, SLC11A2, CSNK1A1, ZNF804A, TCERG1, SRRM1, AP3B1, AGPAT3, CCND1, HNRNPC, AHCYL1, RPL23, EIF3H, DDX10, H2AZ1, BRIP1, CCNE1, SGMS1, VAPA, KHDRBS1, NPM1, TMED2, ELP4, VPS52, SAE1, UBA2, RACK1, CSTF1, CREB3L3, SPEN, LTN1, DNA2, POLR2J, IDH3A, UTP20, PDK1, CCAR1, BUB3, ELOB, OSTC, AIM2, HNRNPU, GRIA1, SP1, HOXB4, ABCB7, OR2W1, RPAP3, HAS2, RGPD5, LARP4B, CNGA4, HSPA14, ARL6, CERS2, ARHGEF6, PSKH1, SYNCRIP, DNAJC2, FCF1, TRIM33, LHX4, VN1R1, PARP1, SSB, SGK3, URB1, PTPN1, RACGAP1, SRSF1, MC3R, MRPL18, USP15, HTATSF1, MYBBP1A, USP39, THOC3, RRP15, UBE2H, RPL37A, ZNF92, SIN3A, MFAP1, NPC1, CT45A6, KRAS, ZBBX, SFSWAP, PDPK1, SCYL2, ULK4, OR5W2, ADSS2, ANKRD11, DDX6, TIMELESS, PHACTR4, EHMT2, HSF1, ZNF426, CDK12, CFAP20, ZNG1A, PABPN1, EIF5AL1, XAB2, ANAPC4, KHDC1, PDK4, PI4K2B, ERG28, RRN3, ADAMTS15, VBP1, TLN1, FBXL13, TERF1, ZNF679, TGFBRAP1, HIKESHI, SNRPB2, ADGRL4, CT45A2, OSGEP, NCAPG, LIMCH1, WDR36, UTS2B

Column: elife-46793-supp2.xlsx-Fig7Sup1C_PhenDC3_shRNAs-gene
Genes (334): NPM1, BUB3, METAP1, KHDC1, NCAPG, TAF2, SP1, NME1, NANOS1, TNPO1, TIMELESS, MAPK1, TMED2, SMG1, ZMIZ1, SLC25A3, FILIP1L, SFSWAP, RPL23, MPHOSPH6, XRN2, MRPL35, PDPK1, RRP15, MYBBP1A, PRRC2A, CHCHD3, CASTOR1, DNM1, RAF1, RAD17, TECPR1, RANBP2, VBP1, LHFPL6, EMG1, RPS13, TERT, SAE1, MRPL47, MC3R, PAICS, RPL39, CLTC, FBXW11, CAMSAP2, XRCC4, CNBP, KIF14, TOP1, RMND5A, DIDO1, TRIM29, ATAD3A, HTATSF1, KPNA4, UBA2, ZNF679, RPA1, MYC, MFNG, WDR77, MTBP, ZNF154, URB1, KRABD1, OSTC, OR5T1, THOC3, HARS1, ADAMTS15, GRSF1, BRCA1, RFC2, EIF4A3, MUC4, KRAS, CREB3L3, SRSF10, HSF1, TTC38, LAMB1, EXOSC2, TMEM258, PCNA, VAMP8, ZNG1B, MTPAP, PHACTR4, NPEPL1, CRLS1, RFC4, SUGT1, SYNCRIP, USP39, WEE1, RECQL4, ATP1A3, DDX10, LUC7L3, ARL6, SLMAP, INTS15, POLG, RGPD5, FASTKD2, PABPN1, MDM2, DHX36, RGPD6, GAR1, HAUS7, ZNF175, PPP1R8, NUP58, POLA2, KHDRBS1, RPTOR, PTP4A1, BRD2, PCGF2, NFYC, PSKH1, ZMPSTE24, IRAK2, PDK4, SMARCB1, FAM186A, EIF3D, UBR5, TXNL4A, PGRMC2, YME1L1, LIMS1, USP1, SOD2, ASB5, SRSF1, USP9X, PRPF39, CENPN, HNRNPA1, TRA2B, PTPN1, ASNS, ATAD3B, HNRNPM, CERS2, IGF1R, PTGES3, SSB, ZBBX, GLRX, OR5AK2, TOX4, DOCK4, LARP1, ANLN, ISCU, RTEL1, AARSD1, EWSR1, TCERG1, DDX42, CSTF1, POLD2, TLN1, HIKESHI, TGFBRAP1, CATSPER2, SNRPB2, SFTPA2, FABP7, ABCB7, PRRC2B, CHEK1, GTF2H2, TBCE, ZNG1F, SGMS1, MSL1, TIMM50, AHCYL1, PIK3C2A, KIAA2013, EIF1AX, PTBP1, POT1, ZNG1A, UBA5, FIP1L1, POLR1A, ANKRD11, ZNF426, ZBTB7A, TMEM200A, CNN3, EHMT2, LETM1, CIMAP3, CDK13, UBTF, PPRC1, MIDEAS, RNF207, DNAJC2, ERG28, TOMM22, HBA1, CCAR1, IDH3A, TAF6, PIAS1, PRDM2, RRN3, EIF3H, VAPA, DLG1, RACK1, ANOS1, RAD51, SRRM1, SLC11A2, RER1, ATP13A4, MORF4L1, CSNK1A1, NARS2, DBF4, MYLK3, EIF2AK4, LTN1, MRPS10, RPL36, PMPCB, CDK9, DKC1, LARP4B, TRAPPC8, HBA2, DDX17, LIMCH1, RAB14, SLC25A34, SMARCE1, NCAPH, FAM120B, CIP2A, RPL7, PRKCD, NSF, HNRNPF, DDX6, EIF4E, ATP6V1C1, TSPYL2, ANKRD12, EIF4A1, SIN3A, RMP64, DSN1, TOMM40, SREK1, RACGAP1, POLQ, NCAPH2, ANAPC4, ZMAT2, GABRA4, CHRND, FCF1, HNRNPC, SNX27, SCFD1, MAP2K1, NONO, TAF4, WDR59, CCND1, XRCC5, ZEB2, NDC1, THBS2, XRN1, HNRNPA2B1, DDX5, BMS1, UBE2H, SNRPA1, PUM1, AGPAT3, TCEA1, ELP4, PNPLA8, ZNF92, SLU7, VPS52, HOXB4, PRKCH, CHRD, HERC2, FBXL14, PSAT1, OR13C4, ELOB, NFRKB, RPL29, CDK12, GABRA6, HCFC1, ADSS2, MASTL, DHX9, ULK4, LGALS9B, EIF4H, CUL1, SLC39A10, RAE1, ITGA9, SNRPC, WDR36, HAUS3, NMT1, SCYL2, RPL37A, TERF1, SETD5, YBX1, ATRX, CASP8AP2, NSD2, HNRNPU, SLC4A7

Column: elife-46793-supp2.xlsx-Fig7Sup1C_PDS_shRNAs-gene
Genes (529): SMG1, FAM186A, RAB27B, RAD17, LRRC41, NGRN, COX18, CYC1, NSUN5, KCNH1, H1-4, ATRX, PRMT3, TIMM50, OR1D2, SLC39A10, LZTFL1, RAE1, HSPA14, TOMM40, MRPL38, NEFH, SLC29A1, PDPR, PGM2L1, BAP1, CASTOR1, PABPN1, CDK12, PHACTR4, TM4SF19, ATP5PO, SLC11A2, PRPF39, ATP6V1E1, MRPL11, NARS2, ZNF679, FAM117B, GABRA6, KIF23, CAMSAP2, CIP2A, RFC2, CSTF1, SLC17A5, SLMAP, FCF1, SETD5, PI4K2B, KPNA4, SFTPA2, UTS2B, ZNF496, LSM7, BIN2, SP1, OR6X1, RPA3, YBX1, GTF2H2, USP39, RFC4, TNIK, NMT1, NPC1, SNRPC, PXDNL, XRN1, MYL12B, CHTF18, ABHD12B, ZNF778, GCC1, EHMT2, NUBP2, ARF4, OR2T11, TIPIN, ATP6V0C, DPY19L2, UBAC2, BLM, ST8SIA6, TMEM200A, EXOSC2, RECQL4, COX4I1, RGPD6, FCRL5, SNRPA1, OXR1, AMPD3, TPK1, PIM3, CLUL1, SCGB2B2, NEDD4L, VPS52, EWSR1, PKMYT1, UBE2M, HMGB1, TUBGCP3, CHAF1B, MPHOSPH6, PRRC2A, ANLN, SREK1, UGT8, CORO1C, WRN, NDUFB5, SLC22A14, RSKR, ADD1, CCR6, NFYC, DHX36, AFAP1L1, ATP6V0A2, SUGP1, TRIM35, ISCU, FUS, USP9X, HTR6, RIPPLY1, PADI3, PRKCH, ELF2, TMED2, RANBP2, MRPL35, HINT3, USP37, DNA2, RPL23, PIAS1, PPEF2, UQCRC2, ADSS2, CSNK1A1, SPEN, RNF2, TRIM33, HNRNPA2B1, FXR2, KIT, BRCA1, SLC25A34, EIF5AL1, PAX7, PTGFRN, NPEPL1, CENPN, FMR1, DNAJC2, MRPL24, RPS13, DDX10, POLQ, IDH3A, MDC1, SCFD1, HSP90AB1, IRF2, NANOGNB, MDM2, AIFM1, THOC3, MCOLN1, TOX4, MAPK1, BHLHE41, SFSWAP, UBTF, NSF, VCP, CCDC22, BRIP1, USP1, RPSA, LRRN3, RTEL1, DYRK1B, HNRNPU, ABCB1, LUC7L3, NCAPH, FBXO46, HOXB4, VN1R1, TXNRD1, SKP2, PTPN1, HAUS7, ABCB7, ZMIZ1, TP73, BOP1, EIF3H, MTBP, KHDRBS1, MRPS10, CHEK1, CCAR1, RUNDC3B, PTBP1, DEK, SIAH2, ZNF84, DDX6, RACK1, LDHD, RTTN, DKC1, ELP4, CFAP410, RBM6, GPRASP3, API5, PYGM, WASL, TIMELESS, ACO2, G3BP1, LPGAT1, FBXW11, HAPSTR1, NOX5, DRG1, SGMS1, RPL29, XRCC5, FAM120B, KIF14, SRSF1, MSH4, PIK3C2A, ZNF490, JARID2, NUCLEOLIN, ERG28, CDK8, AIM2, WDR59, TERF1, SMAD4, MFNG, ZYG11A, MC3R, ORC1, PMPCB, CDK9, DDX42, MCPH1, UFM1, CHD4, RPL37A, PLPP7, NCR2, OSGEP, PCNA, UTP20, IRAK2, WDR4, OR6A2, HDAC4, EEF1A1, ZNF562, SMC1A, TMEM258, HIKESHI, RMP64, UBE2Q1, IFNG, MICA, ACVR2B, ZMYND8, RPL39, HTATSF1, WDR7, TSPYL2, CNBP, POLD2, LYSMD3, TRAPPC8, ZNG1F, MASTL, OR5W2, RGPD5, HAS2, WDR36, DOCK4, DBF4, ANOS1, CASP8AP2, DIDO1, DNM1, MAP2K1, NAT8, ZNF598, RIN1, SMARCE1, ZC3H18, TFIP11, RPA1, LHX4, SGK3, DHX9, SAR1B, EIF3D, EIF2AK4, PRDM2, PRTG, QDPR, JAKMIP2, CLSTN2, CT45A6, ADAMTS15, TGFBRAP1, TXNL4A, TARDBP, ZBBX, HAUS3, GIGYF2, ANAPC4, TSLP, ADH5, RYBP, PRKCD, TIAL1, IMP4, HBA1, RBX1, ELAC2, MBD6, POLR2J, HNRNPM, ASNS, MAFK, OR10A5, TBPL1, TFAM, SLC6A1, HCFC1, CATSPER2, CDC7, TNPO1, ZNF93, OR5B2, FASTKD2, TICAM2, VAMP4, TESMIN, OGDH, METTL8, CNGA4, CHCHD3, ATP13A1, NXF1, INO80B, RB1CC1, TPMT, NFRKB, WDR83OS, ZFP3, TOMM22, XRCC6, BUB3, HMX2, SOX5, RAD9A, MRPL12, GRIA1, ALDH8A1, ZFP36L2, PARP1, CA5B, BMS1, METTL17, SOCS5, ASIC3, OR8G1, SMARCB1, LSM5, SIX5, MRPL18, CHMP2A, CDC6, PRDM11, PNPLA8, CT45A2, KHDC1, PPRC1, MAZ, EIF4H, METAP1, CHRNA6, PNISR, MRPL37, MCM10, YARS2, TRA2B, MRPL23, EIF4E, SAE1, SRSF2, UBE2H, PAICS, UBA5, AMOTL1, KRT76, SSB, ADGRL4, ZNF804A, PDE3B, NARS1, ANKRD11, RUNX1, ATP13A4, UTRN, MUC4, RDH10, LIMCH1, ATP1A3, MYC, INSL4, FILIP1L, KRAS, OR5AK2, DDX5, CLSTN3, OR13C4, PITX1, SLC25A52, HNRNPC, HJURP, SPPL2A, GOLGA3, AHCYL1, PHYH, DNAH17, CHRND, PPP1R8, ZNF462, PDPK1, KDM5D, CDK13, ULK4, FGFR3, ZNF154, CCND1, FBXO42, ZNF350, SLC15A5, CCNT1, UBA2, STIP1, LTN1, ACSS3, ADAR, TXN, TAAR2, TLE6, CLTC, SHLD2, SLC25A3, ATP5PB, NCAPG, PRDM4, CUL1, WEE1, PTP4A1, METTL14, DMXL1, FIP1L1, PSAT1, SIN3A, RPL36, OR2S2, DNAJA3, MORF4L1, MRPS5, ST13, ZNF736, POLA2, TAF2, ZEB2, VAMP8, PDK4, OLIG2, CCNE1, HIGD1C, AURKB, PALB2, ZNG1A, ACVR1, SRRM1, BRCA2, SLC4A7, POLG, TERT, ATP6V1G1, MYBBP1A, CKS1B, ZMAT2, ZRSR2, SRSF10, SF3B3, RBM43, NUP58, FGD4, RNF20, TCEA1, ZNF479, TOP1, MFAP1, REV1, FBRS, PTGES3, MMP26, COL8A2, VBP1, LARP4B, ELOB, TCERG1, GAR1

Column: elife-46793-supp2.xlsx-Fig7Sup1D_DMSO_genes-Gene
Genes (35): SNRPB2, MPHOSPH6, LARP1, SSB, BUB3, URB1, RAD17, METAP1, PDPK1, ZNG1F, SNRPC, PGRMC2, TLN1, TNPO1, CDK12, UBA2, BMS1, RACK1, OR5W2, CCAR1, SMARCE1, ANLN, NPM1, HNRNPU, UTS2B, OR5AK2, MORF4L1, ADSS2, DDX6, SMG1, ANAPC4, SP1, SRRM1, OSTC, WDR83OS

Column: elife-46793-supp2.xlsx-Fig7Sup1D_PhenDC3_genes-Gene
Genes (74): ANKRD11, NARS2, HTATSF1, SAE1, ZMAT2, RECQL4, SSB, CUL1, SNRPC, BRCA1, FIP1L1, BUB3, EIF4A3, BMS1, SCFD1, ELOB, MPHOSPH6, URB1, TCERG1, NCAPH2, DDX42, ABCB7, TOP1, SLU7, SYNCRIP, MAPK1, SMG1, ZNG1B, SLC4A7, CCND1, TRA2B, MDM2, POLA2, RAD17, RNF207, PMPCB, CIMAP3, CDK12, CNBP, CAMSAP2, NPM1, AHCYL1, NSD2, RACK1, SRSF1, TRIM29, TNPO1, AARSD1, ZNG1A, CCAR1, DDX6, PDPK1, SNRPA1, RGPD5, TLN1, MYC, SRRM1, HNRNPA2B1, FCF1, SUGT1, DBF4, NONO, FASTKD2, UBA2, TOMM40, CLTC, LARP1, GAR1, WEE1, SMARCE1, TXNL4A, RGPD6, METAP1, DDX5

Column: elife-46793-supp2.xlsx-Fig7Sup1D_PDS_genes-Gene
Genes (101): OR5AK2, RPL36, CCAR1, FCF1, NCAPG, SLC25A52, DDX6, SAE1, ASNS, ZYG11A, AHCYL1, SCGB2B2, DNAJA3, ANAPC4, TIMELESS, MCPH1, POLQ, CDK12, USP37, WEE1, SLC4A7, DPY19L2, UBE2H, CIP2A, ZNF736, FUS, CDK13, TRA2B, MTBP, MYBBP1A, ANKRD11, RPS13, BAP1, WDR36, MASTL, METAP1, SNRPA1, ABCB7, TNIK, ADSS2, DDX10, POLD2, NUCLEOLIN, CNBP, OR2S2, HMGB1, NCAPH, GAR1, NEDD4L, ZMIZ1, SSB, DHX9, USP39, MRPS10, SRSF2, MYC, UBA2, MDC1, IDH3A, FILIP1L, HNRNPM, PALB2, UTP20, EWSR1, BRCA1, UQCRC2, BRCA2, CUL1, SKP2, BUB3, LSM5, TXN, RAD17, LSM7, WDR83OS, DBF4, SRSF10, ELOB, HSPA14, EIF4E, OR13C4, KIF14, HCFC1, TOX4, CAMSAP2, CHMP2A, PABPN1, EHMT2, ASIC3, MAPK1, USP1, TOP1, CLTC, UTS2B, DDX42, TCERG1, TERF1, SP1, SNRPC, SMARCE1, CHD4

Column: elife-46793-supp2.xlsx-Fig7Sup1E_PhenDC3_genes-Gene
Genes (53): TCERG1, SAE1, WEE1, TXNL4A, HTATSF1, DDX42, ELOB, CLTC, FASTKD2, SNRPA1, MAPK1, SUGT1, GAR1, CAMSAP2, SYNCRIP, FCF1, AHCYL1, CIMAP3, NARS2, SCFD1, TOP1, TRIM29, NCAPH2, RNF207, RGPD6, ANKRD11, HNRNPA2B1, EIF4A3, ZMAT2, CCND1, ABCB7, NSD2, SRSF1, BRCA1, FIP1L1, ZNG1B, TOMM40, RECQL4, PMPCB, DBF4, MDM2, AARSD1, POLA2, SLU7, NONO, TRA2B, CUL1, SLC4A7, MYC, ZNG1A, DDX5, RGPD5, CNBP

Column: elife-46793-supp2.xlsx-Fig7Sup1E_PDS_genes-Gene
Genes (85): SKP2, TRA2B, RPS13, IDH3A, CIP2A, PALB2, HCFC1, EHMT2, MDC1, WDR36, ZMIZ1, TIMELESS, BRCA1, CAMSAP2, TNIK, TOX4, ANKRD11, OR13C4, HMGB1, SAE1, NCAPH, UQCRC2, USP1, ASIC3, NUCLEOLIN, MYBBP1A, GAR1, FILIP1L, DDX42, DNAJA3, SRSF2, USP39, MCPH1, POLD2, MASTL, HSPA14, MTBP, PABPN1, NCAPG, ZNF736, EIF4E, RPL36, TOP1, SRSF10, AHCYL1, ABCB7, CHMP2A, SLC4A7, HNRNPM, TXN, BRCA2, DBF4, SNRPA1, WEE1, LSM5, SLC25A52, BAP1, CDK13, POLQ, CLTC, EWSR1, NEDD4L, ELOB, KIF14, UBE2H, ASNS, ZYG11A, TERF1, FCF1, MAPK1, CNBP, UTP20, SCGB2B2, DHX9, TCERG1, CHD4, LSM7, FUS, MYC, CUL1, OR2S2, DPY19L2, DDX10, USP37, MRPS10

Column: elife-46793-supp2.xlsx-Fig7Sup1F_HT1080_GW_Focused-GENE
Genes (69): TXNL4A, BRCA2, DPY19L2, AHCYL1, FCF1, MYBBP1A, PMPCB, TCERG1, CAMSAP2, GAR1, PABPN1, SLU7, IDH3A, USP1, ZNG1B, TOP1, CLTC, HCFC1, MRPS10, FASTKD2, CUL1, USP39, EHMT2, NCAPH, NEDD4L, LSM7, UBE2H, SAE1, NSD2, DDX10, MCPH1, TOMM40, BAP1, USP37, SLC4A7, TRA2B, MYC, ZMIZ1, RNF207, SCGB2B2, PALB2, SUGT1, CIP2A, CNBP, RPL36, ANKRD11, BRCA1, HNRNPM, POLD2, HTATSF1, NCAPG, ZNG1A, DDX42, RPS13, SNRPA1, ABCB7, FILIP1L, NARS2, ZNF736, FUS, TRIM29, FIP1L1, DBF4, POLA2, WEE1, ELOB, KIF14, ZYG11A, POLQ

Column: elife-46793-supp2.xlsx-Fig7Sup1G_genes-A375_HT1080_focused_PDS
Genes (49): NCAPG, DDX10, MTBP, ELOB, CIP2A, CHD4, GAR1, ASNS, CNBP, UQCRC2, POLD2, CLTC, SAE1, DHX9, POLQ, AHCYL1, MRPS10, TXN, TERF1, EWSR1, BRCA1, SRSF2, TIMELESS, BRCA2, TOP1, HCFC1, CUL1, DDX42, IDH3A, BAP1, SKP2, TCERG1, NEDD4L, SCGB2B2, ABCB7, LSM7, ANKRD11, FCF1, TRA2B, USP37, MYC, USP1, WEE1, UTP20, FUS, PALB2, HNRNPM, UBE2H, WDR36

Column: elife-46793-supp2.xlsx-Fig7Sup1G_genes-A375_HT1080_focused_PhenDC3
Genes (28): SLU7, FCF1, SUGT1, PMPCB, AHCYL1, CNBP, FASTKD2, BRCA1, MDM2, RGPD6, ZNG1B, HTATSF1, ELOB, GAR1, TCERG1, RGPD5, DDX5, MYC, TOP1, CUL1, DDX42, NARS2, ABCB7, SAE1, TRA2B, CAMSAP2, WEE1, NSD2

Column: elife-46793-supp2.xlsx-Fig7Sup1G_genes-A375_HT1080_focused_BOTH
Genes (15): TRA2B, ABCB7, TOP1, GAR1, TCERG1, BRCA1, WEE1, CNBP, FCF1, ELOB, SAE1, CUL1, AHCYL1, MYC, DDX42

Column: elife-46793.nxml--Gene
Caption: inhibition (14% and 6% respectively), but together they lead to strong growth inhibition (79%). **Table 1**  Possible chemotherapeutic combinations for G4-stabilising ligands with clinically relevant pharmacological drugsBRCA1/2CCDC6CDK12KEAP1PSMC2SMAD4SRSF10UBA3USP1WEE1WHSC1
Genes (10): SMAD4, PSMC2, USP1, CDK12, UBA3, WEE1, KEAP1, NSD2, SRSF10, CCDC6
